Paper: PMC9110722
Gene lists read by software from the paper's tables and supplementary files (Rummagene). Names were converted to human gene symbols, whatever the organism studied; row order is not kept.

Column: 41467_2022_30440_MOESM11_ESM.xlsx-Figure_1d-Figure_1d_Numbers_of_differnetially_expressed_genes
Genes (6): NT5C2, MPP3, FUT1, MPP1, MPP4, MPP2
